Paper: PMC13780871
Source: Rummagene, which extracts columns of genes from supplementary tables. Genes are given as human symbols even where the study used another organism, and not in the table's order.

Column: media-2.xlsx-S5-Unnamed_12
Genes (587): AADACL4 ABCA7 ABCC11 ABHD12 ABR ACBD3 ACBD6 ACER3 ACP3 ACSM2A ACSM2B ACSM6 ACTR3C ACTR5 ADAM17 ADAMTS3 ADAMTS6 ADCY1 ADGRL4 ADGRV1 ADI1 AFG1L AFG2A AGBL4 AGFG1 AGMO AGPS AK9 AKR1C3 AKR1C8 AMER3 AMOTL1 AMPH ANAPC1 ANAPC7 ANKFN1 ANKRD30B ANKRD30BL ANKRD31 ANKRD36C ANKRD62 ANXA2 AP1M1 APLF APOL2 APOL5 AQP11 ARFGEF3 ARFIP1 ARHGAP15 ARHGAP20 ARHGAP42 ARHGEF10L ARHGEF4 ARL8B ASCC3 ATP10B ATP13A3 ATRNL1 B3GAT1 BAZ1A BBS4 BBS9 BCL2L1 BCL2L13 BDP1 BICRAL BIRC3 BMP2K BMPR1B BNIP2 BRD4 BRIP1 BTBD7 C8orf44-SGK3 CAMK2B CAMTA1 CCDC102B CCDC146 CCDC7 CCL24 CCNJL CDC42SE2 CDH10 CDH18 CDKL3 CDYL CEACAM18 CELF5 CELSR1 CENPE CEP76 CEP97 CFAP61 CFAP92 CHD9 CLOCK CNKSR3 CNOT1 CNOT8 CNR2 CNTNAP5 COL19A1 COL21A1 COL24A1 COL28A1 COL4A1 COLEC11 COMMD10 COMMD7 COX10 CPD CR1 CRADD CREB1 CREBRF CREM CRKL CROCC CRPPA CRYL1 CTNNA1 CTNNBL1 CTTNBP2NL CUL5 CWF19L2 CYB5R2 CYB5R4 CYP20A1 CYP4Z1 CYRIB DAG1 DCAF10 DCC DCLK2 DDB1 DDHD1 DDX1 DEDD2 DEFB131A DENND5B DEPDC5 DESI1 DGKI DKK2 DLC1 DMBT1 DNAJC5B DNAL1 DOCK3 DOK6 DPP10 DPP8 DPY19L4 DSCAM DSCAML1 DST DTNB EEIG2 EFCAB11 EFHB EFHC1 EHF EIF2AK1 EIF3E EIF3H ELAVL1 ELOVL5 ELOVL6 EMC2 ENGASE EPB41 EPHA6 ERBB4 ESPN EVI5 EVL EXPH5 EYA1 EYS FAF2 FAM167A FAM168B FAM186A FBXO42 FERRY3 FGFR2 FOXJ3 FRMD4A FSTL5 FURIN FYB1 GAB2 GALNT9 GARIN2 GAS2 GIT2 GKAP1 GLIS1 GLRA1 GMPS GNA13 GOLGA6D GOLM2 GPATCH8 GPC5 GPR158 GRB10 GRID2 GRIK2 GRIK3 GRIN2B GRM5 GRM8 GSK3B GSTP1 HAT1 HAUS8 HCN1 HIPK3 HMCN1 HNRNPD HS2ST1 HSD3B1 HTR1E HYCC2 IDE IFNAR1 IPMK IPO11 IRGM ITGAE ITGB8 ITPRID1 KAT14 KAT6A KCMF1 KCND2 KCNG2 KCNG3 KCNH8 KCNT2 KDM2A KHDRBS1 KIF20B KLHL24 KMT2C KPNA4 KYNU L3MBTL4 LARGE1 LIFR LONP2 LPA LRIG3 LRP1B LSM6 MACROD2 MAGI1 MALRD1 MAML1 MAN1A2 MAP2K3 MAP3K1 MARCHF1 MARK1 MAST4 MCM9 MDM2 MEGF11 MELK METTL25 MGAT4C MGRN1 MICU2 MOB1B MOCOS MROH1 MROH2B MRPS10 MRRF MTPAP MTRES1 MUC3A MYBL2 MYO3A MYT1 NAALAD2 NAPB NARS2 NAV3 NBPF12 NBPF19 NBPF9 NCBP1 NDRG3 NDST4 NEBL NECTIN3 NEK1 NEK11 NEMF NFIB NHEJ1 NLGN1 NOSTRIN NOVA1 NPC1L1 NPIPB2 NRXN3 NSL1 NSMCE2 NUDCD1 NUP107 NUSAP1 OR2B3 OR5H1 OR5M11 OSTM1 OTOGL OTUD7B P2RY6 P4HA1 PAIP1 PARD3B PARG PATE4 PATJ PATL1 PAWR PBX3 PDCD10 PDE6B PDE8A PDS5B PGA3 PIGG PIGK PIK3CB PIP4K2A PKIA PLD1 PLD5 PLEKHB2 PMM2 POTEE PPARGC1A PPIG PPME1 PPP1R13B PPP2R2B PPP2R5E PPP3R1 PRELID2 PRKAR1B PRKAR2B PRKCA PRPF3 PRRC2C PRSS1 PRSS48 PSMC1 PTAR1 PTEN PTK2 PTPDC1 PTPRD PTPRG PTPRK PTPRN2 PTPRT PUM2 PYM1 R3HDM2 RAB10 RABGAP1L RAD51B RALGAPA1 RALYL RANBP2 RAP1A RASA2 RASA3 RBBP8 RBFOX1 RBFOX2 RBM26 RBM44 RBM46 RBM47 RBM48 RBM6 RC3H1 RCOR1 REC114 REDIC1 REPS1 RETNLB RFPL4A RFX3 RFX7 RGS6 RGS9 RIMS1 RIMS2 RIPK2 RNF115 RNF145 RNF180 RNFT2 ROCK2 ROR1 RPAP2 RPIA RUNX1T1 RYR1 S100A8 SACK1D SAMD7 SCFD1 SCFD2 SDHAF3 SDK2 SDR42E1 SEC23B SEC31A SELE SEMA3A SEMA3C SENP7 SEPTIN10 SGCZ SGPP1 SH3GL2 SH3RF1 SHANK2 SHISA5 SIL1 SIPA1L3 SLA2 SLC22A10 SLC22A24 SLC24A2 SLC25A13 SLC25A16 SLC35F4 SLC5A8 SLC6A15 SLC9A1 SLC9A9 SLC9C1 SLCO3A1 SMCHD1 SMG1 SMG9 SMIM19 SNAPC1 SNTG1 SNTG2 SNX27 SNX4 SNX9 SORCS2 SORT1 SPAG16 SPICE1 SPIN1 SPTSSA SRFBP1 SSH2 ST18 STARD13 STEAP1B STEAP4 STK32B STON1 STPG2 STT3B STXBP4 SULT1C3 SUMO2 SUSD4 SUZ12 SYPL1 SYT1 TACR3 TAF4B TAOK1 TAPT1 TARP TBC1D19 TBC1D22B TBC1D32 TDP1 TERB1 TET3 TEX36 TEX55 THRAP3 TLR5 TM2D1 TM9SF4 TMEM106B TMEM108 TMEM117 TMEM131 TMEM163 TMTC2 TOGARAM1 TOP2B TOPAZ1 TOPBP1 TOX TOX2 TPCN2 TRA2A TRABD2A TRAPPC8 TRIM44 TRIM51 TRIM55 TRIM62 TRPC4 TRPM4 TSC22D2 TSPAN3 TSPAN8 TTC3 TUSC3 TXNDC16 TYR UBAP1 UBAP2 UBE2L3 UBE2W UBXN7 ULK2 UNC80 UPF2 UQCC1 USP25 USP32 USP37 USP39 USP47 USP54 UTRN UVRAG VPS13B VPS45 VWA3B WASF2 WASF3 WDR11 WDR35 WDR49 WDR87 XIRP2 XPR1 XRCC4 XRN1 XXYLT1 YPEL2 ZEB1 ZFAND1 ZMIZ1 ZMYM1 ZMYM2 ZMYM5 ZMYM6 ZMYND19 ZNF200 ZNF208 ZNF320 ZNF33A ZNF346 ZNF407 ZNF484 ZNF492 ZNF541 ZNF699 ZNF74 ZNF804A ZNF875 ZNF98 ZSWIM6 ZYG11B

Column: media-2.xlsx-S5-Unnamed_13
Genes (478): AADACL4 ABCA7 ABCC11 ABHD12 ABR ACBD3 ACER3 ACP3 ACSM2A ACSM2B ACSM6 ACTR5 ADAM17 ADCY1 ADGRL4 ADGRV1 ADI1 AFG1L AGFG1 AGMO AK9 AKR1C3 AKR1C8 AMER3 AMOTL1 ANAPC1 ANAPC7 ANKRD30B ANKRD31 ANKRD36C ANKRD62 ANXA2 AP1M1 APLF APOL2 APOL5 AQP11 ARFGEF3 ARFIP1 ARHGAP20 ARHGAP42 ARHGEF10L ASCC3 ATP10B ATP13A3 B3GAT1 BAZ1A BBS4 BCL2L1 BCL2L13 BDP1 BICRAL BIRC3 BMP2K BNIP2 BRD4 BRIP1 BTBD7 CAMK2B CCDC102B CCDC146 CCDC7 CCL24 CCNJL CDC42SE2 CDH18 CDKL3 CEACAM18 CELF5 CELSR1 CENPE CEP76 CEP97 CFAP61 CFAP92 CHD9 CLOCK CNKSR3 CNOT1 CNOT8 CNR2 COL19A1 COL28A1 COL4A1 COLEC11 COMMD7 COX10 CPD CR1 CRADD CREB1 CREBRF CRKL CROCC CRYL1 CTNNA1 CTNNBL1 CTTNBP2NL CUL5 CYB5R2 CYB5R4 CYP20A1 CYP4Z1 CYRIB DAG1 DCAF10 DDB1 DDHD1 DDX1 DEDD2 DEFB131A DENND5B DEPDC5 DESI1 DGKI DISC1 DMBT1 DNAJC5B DNAL1 DOCK3 DPP8 DPY19L4 DTNB EEIG2 EFCAB11 EFHB EFHC1 EHF EIF2AK1 EIF3E EIF3H ELAVL1 ELOVL5 EMC2 ENGASE ESPN EXPH5 EYS FAF2 FAM167A FAM168B FAM186A FBXO42 FERRY3 FGFR2 FOXJ3 FRMD4A FURIN FYB1 GAB2 GALNT9 GARIN2 GAS2 GIT2 GKAP1 GLRA1 GMPS GNA13 GOLGA6D GOLM2 GPATCH8 GRB10 GRIK2 GRIK3 GRM8 GSK3B GSTP1 HAT1 HAUS8 HCN1 HNRNPD HS2ST1 HSD3B1 HTR1E HYCC2 IDE IFNAR1 IPMK IPO11 IRGM ITGAE ITGB8 ITPRID1 KAT14 KAT6A KCMF1 KCNG2 KCNH8 KCNT2 KDM2A KHDRBS1 KIF20B KIR2DL1 KLHL24 KPNA4 KYNU L3MBTL4 LARGE1 LIFR LONP2 LPA LRIG3 LSM6 MAGI1 MALRD1 MAML1 MAN1A2 MAP2K3 MAP3K1 MARCHF1 MARK1 MAST4 MCM9 MDM2 MEGF11 MELK METTL25 MGAT4C MGRN1 MOB1B MOCOS MROH1 MROH2B MRPS10 MRRF MTPAP MTRES1 MUC3A MYBL2 MYO3A MYT1 NAALAD2 NAPB NARS2 NBPF12 NBPF19 NBPF9 NCBP1 NDRG3 NDST4 NEBL NECTIN3 NEK1 NEK11 NEMF NOSTRIN NOVA1 NPC1L1 NPIPB2 NSL1 NSMCE2 NUDCD1 NUP107 NUSAP1 OR2B3 OR5H1 OR5M11 OSTM1 OTOGL OTUD7B OVCH1 P2RY6 P4HA1 PAIP1 PARG PATE4 PATL1 PAWR PDCD10 PDE6B PDE8A PDS5B PGA3 PIGG PIGK PIK3CB PIP4K2A PKIA PLD1 PLEKHB2 POTEE PPARGC1A PPIG PPME1 PPP1R13B PPP2R2B PPP2R5E PPP3R1 PRELID2 PRKAR1B PRKCA PRPF3 PRRC2C PRSS1 PRSS48 PSMC1 PTAR1 PTK2 PTPDC1 PTPRD PTPRG PTPRK PUM2 PYM1 R3HDM2 RAB10 RALGAPA1 RANBP2 RASA2 RASA3 RBBP8 RBM26 RBM44 RBM47 RBM48 RBM6 RC3H1 REC114 REDIC1 REPS1 RETNLB RFPL4A RFX3 RFX7 RGS6 RGS9 RIMS1 RIPK2 RNF115 RNF145 RPA3 RPAP2 RPIA RUNX1T1 RYR1 S100A8 SACK1D SAMD7 SCFD1 SDK2 SDR42E1 SEC23B SEC31A SELE SEMA3A SEMA3C SENP7 SEPTIN10 SGCZ SGPP1 SHANK2 SIL1 SLA2 SLC22A10 SLC22A24 SLC24A2 SLC25A13 SLC25A16 SLC5A8 SLC6A15 SLC9A1 SLC9A9 SLC9C1 SMCHD1 SMG1 SMG9 SMIM19 SNAPC1 SNTG1 SNX27 SNX4 SNX9 SORT1 SPICE1 SPIN1 SPTSSA SRFBP1 ST18 STEAP1B STEAP4 STON1 STT3B STXBP4 SULT1C3 SUMO2 SUSD4 SUZ12 SYPL1 SYT1 TAF4B TAOK1 TAPT1 TARP TBC1D19 TBC1D22B TBC1D32 TDP1 TERB1 TET3 TEX36 TEX55 THRAP3 THY1 TLR5 TM2D1 TM9SF4 TMEM106B TMEM131 TMTC2 TOGARAM1 TOP2B TOPAZ1 TOPBP1 TOX TPCN2 TRA2A TRABD2A TRAPPC8 TRIM44 TRIM51 TRIM55 TRIM62 TRPC4 TRPM4 TSBP1 TSC22D2 TSPAN3 TSPAN8 TTC3 TUSC3 TXNDC16 UBAP2 UBE2L3 UBE2W UBXN7 ULK2 UNC80 UPF2 UQCC1 USP25 USP32 USP37 USP39 USP47 USP54 UTRN VPS13B VPS45 VWA3B WASF3 WDR11 WDR35 WDR49 WDR87 XRN1 XXYLT1 YPEL2 ZEB1 ZFAND1 ZMYM1 ZMYM2 ZMYM5 ZMYM6 ZMYND19 ZNF200 ZNF208 ZNF320 ZNF33A ZNF346 ZNF484 ZNF492 ZNF541 ZNF699 ZNF74 ZNF875 ZNF98 ZSWIM6 ZYG11B

Column: media-2.xlsx-S5-Unnamed_14
Genes (607): AADACL4 ABCA7 ABCC11 ABHD12 ABR ACBD3 ACBD6 ACER3 ACP3 ACSM2A ACSM2B ACSM6 ACTR3C ACTR5 ADAM17 ADAMTS3 ADAMTS6 ADCY1 ADGRL4 ADGRV1 ADI1 ADRB3 AFG1L AFG2A AGBL4 AGFG1 AGMO AGPS AK9 AKR1C3 AKR1C8 AMER3 AMOTL1 AMPH ANAPC1 ANAPC7 ANKFN1 ANKRD30B ANKRD30BL ANKRD31 ANKRD36C ANKRD62 ANXA2 AP1M1 APLF APOL2 APOL5 AQP11 ARFGEF3 ARFIP1 ARHGAP15 ARHGAP20 ARHGAP42 ARHGEF10L ARHGEF4 ARL8B ASCC3 ASH2L ATP10B ATP13A3 ATRNL1 ATXN3 B3GAT1 BAZ1A BBS4 BBS9 BCL2L1 BCL2L13 BDP1 BICRAL BIRC3 BMP2K BMPR1B BNIP2 BRD4 BRIP1 BTBD7 C8orf44-SGK3 CAMK2B CAMTA1 CCDC102B CCDC146 CCDC7 CCL24 CCNJL CDC42SE2 CDH10 CDH18 CDKL3 CDYL CEACAM18 CELF5 CELSR1 CENPE CEP76 CEP97 CFAP61 CFAP92 CHD9 CLEC5A CLOCK CNGB3 CNKSR3 CNOT1 CNOT8 CNR2 CNTNAP5 COL19A1 COL21A1 COL24A1 COL28A1 COL4A1 COLEC11 COMMD10 COMMD7 COX10 CPD CR1 CRADD CREB1 CREBRF CREM CRKL CROCC CRPPA CRYL1 CTNNA1 CTNNBL1 CTTNBP2NL CUL5 CWF19L2 CYB5R2 CYB5R4 CYP20A1 CYP4Z1 CYRIB DAG1 DCAF10 DCC DCLK2 DCP1A DDB1 DDHD1 DDX1 DEDD2 DEFB131A DENND5B DEPDC5 DESI1 DGKI DKK2 DLC1 DMBT1 DNAJC5B DNAL1 DNM2 DOCK3 DOK6 DPP10 DPP8 DPY19L4 DSCAM DSCAML1 DST DTNB EEIG2 EFCAB11 EFHB EFHC1 EIF2AK1 EIF3E EIF3H ELAVL1 ELOVL5 ELOVL6 EMC2 ENGASE EPB41 EPHA6 ERBB4 ESPN ETFA EVI5 EVL EXPH5 EYA1 EYS FAF2 FAM167A FAM168B FAM186A FBXO42 FERRY3 FGFR2 FOXJ3 FRMD4A FSTL5 FURIN FYB1 GAB2 GALNT9 GARIN1A GARIN2 GAS2 GIT2 GKAP1 GLIS1 GLRA1 GMPS GNA13 GOLGA6D GOLM2 GPATCH8 GPC5 GPR158 GRB10 GRID2 GRIK2 GRIK3 GRIN2B GRM5 GRM8 GSK3B GSTP1 GTF2A2 HAT1 HAUS8 HCN1 HERC4 HIPK3 HLA-A HMCN1 HNRNPD HS2ST1 HSD3B1 HTR1E HYCC2 IDE IFNAR1 IPMK IPO11 IRGM ITGAE ITGB8 ITPRID1 KAT14 KAT6A KCMF1 KCND2 KCNG2 KCNG3 KCNH8 KCNT2 KDM2A KHDRBS1 KIF20B KLHL24 KMT2C KPNA4 KYNU L3MBTL4 LARGE1 LIFR LONP2 LPA LRP1B LSM6 MACROD2 MAGI1 MALRD1 MAML1 MAN1A2 MAP2K3 MAP3K1 MARCHF1 MARK1 MAST4 MCM9 MDM2 MEGF11 MELK METTL25 MGRN1 MICU2 MIER1 MOB1B MOCOS MROH1 MROH2B MRPS10 MRRF MTPAP MTRES1 MUC3A MYBL2 MYO3A MYT1 NAALAD2 NAPB NARS2 NAV3 NBPF12 NBPF19 NBPF9 NCBP1 NDRG3 NDST4 NEBL NECTIN3 NEK1 NEK11 NEMF NFIB NHEJ1 NLGN1 NOSTRIN NOVA1 NPC1L1 NPIPB2 NRDC NRXN3 NSL1 NSMCE2 NUDCD1 NUP107 NUP214 NUSAP1 OSTM1 OTOGL OTUD7B P2RY6 P4HA1 PAIP1 PANK2 PARD3B PARG PATJ PATL1 PAWR PBX3 PDCD10 PDE6B PDE8A PDS5B PGA3 PIGG PIGK PIK3CB PIP4K2A PKIA PLD1 PLD5 PLEKHB2 PMM2 POR POTEE PPARGC1A PPIG PPME1 PPP1R13B PPP2R2B PPP2R5E PPP3R1 PRKAR1B PRKAR2B PRKCA PRPF3 PRRC2C PRSS1 PRSS48 PSMC1 PTAR1 PTEN PTK2 PTPDC1 PTPRD PTPRG PTPRK PTPRN2 PTPRT PUM2 PYM1 R3HDM2 RAB10 RAB3GAP1 RABGAP1L RABL6 RAD51B RALGAPA1 RALYL RANBP2 RAP1A RASA2 RASA3 RBBP8 RBFOX1 RBFOX2 RBM26 RBM44 RBM46 RBM47 RBM6 RBPMS2 RC3H1 RCOR1 REC114 REDIC1 REPS1 RETNLB RFPL4A RFX3 RFX7 RGS6 RGS9 RIMS1 RIMS2 RIPK2 RNF115 RNF145 RNF180 RNFT2 ROCK2 ROR1 RPAP2 RPIA RUBCN RUNX1T1 RYR1 S100A8 SACK1D SAMD7 SCFD1 SCFD2 SDHAF3 SDK2 SEC23B SEC31A SELE SEMA3A SEMA3C SENP7 SEPTIN10 SGCZ SGPP1 SH3GL2 SH3RF1 SHANK2 SHCBP1 SHISA5 SIGLEC12 SIL1 SIPA1L3 SLA2 SLC22A10 SLC24A2 SLC25A13 SLC25A16 SLC35F4 SLC5A8 SLC6A15 SLC9A1 SLC9A9 SLC9C1 SLCO3A1 SMARCC1 SMCHD1 SMG1 SMG9 SMIM19 SNAPC1 SNTG1 SNTG2 SNX27 SNX4 SNX9 SORCS2 SORT1 SPAG16 SPAG6 SPICE1 SPIN1 SPTSSA SRFBP1 SSH2 ST18 ST7 STARD13 STEAP1B STEAP4 STK32B STON1 STPG2 STT3B STXBP4 SULT1C3 SUMO2 SUSD4 SUZ12 SV2A SYPL1 SYT1 TACR3 TAF4B TAOK1 TAPT1 TBC1D19 TBC1D22B TBC1D32 TDP1 TERB1 TET3 TEX36 TEX55 THRAP3 TLR5 TM2D1 TM9SF4 TMEM106B TMEM108 TMEM117 TMEM131 TMEM163 TMEM232 TMTC2 TOGARAM1 TOP2B TOPAZ1 TOPBP1 TOX TOX2 TPCN2 TRA2A TRABD2A TRAPPC8 TRIM44 TRIM51 TRIM55 TRIM62 TRPC4 TRPM4 TSC22D2 TSPAN3 TSPAN8 TTC3 TUSC3 TXNDC16 TYR UBAP1 UBAP2 UBE2L3 UBE2W UBXN7 ULK2 UNC80 UPF2 UQCC1 USP25 USP32 USP37 USP39 USP47 USP54 UTRN UVRAG VPS13B VPS39 VPS45 VWA3B WASF2 WASF3 WDR11 WDR35 WDR49 WDR87 XIRP2 XPR1 XRCC4 XRN1 XXYLT1 YPEL2 ZEB1 ZFAND1 ZMIZ1 ZMYM1 ZMYM2 ZMYM5 ZMYM6 ZMYND19 ZNF14 ZNF200 ZNF208 ZNF320 ZNF33A ZNF346 ZNF407 ZNF484 ZNF492 ZNF512 ZNF541 ZNF699 ZNF74 ZNF804A ZNF875 ZNF98 ZNG1B ZSWIM6 ZYG11B

Column: media-2.xlsx-S6-Unnamed_13
Genes (72): AASDH ACTR5 AHSA1 ARFIP1 ASF1A ASNSD1 BNIP2 CATSPERG CCL5 CRKL CTDSPL2 CTNNA1 CWF19L2 DARS1 DESI1 DHTKD1 DNAJC13 EIF3J EIF3M ELAVL1 EML3 EPB41L4A EXPH5 GATC GUCA1B HLA-DQB1 HS2ST1 IPO11 ISL2 KYNU LSM6 LUC7L2 LZIC MAP2K1 MTPAP MYBL2 NAE1 NAGA NBPF19 NDUFB5 NUDT13 PARG PHPT1 PIGG PKIA PSMC1 PTAR1 RBM6 RFX7 SCAP SIDT1 SLC25A13 SLC25A42 SLC4A1AP SLK SMIM19 SNF8 TBC1D10C TBC1D22B TEAD2 TMEM131 TMEM232 TMEM234 TMEM35B TOP2B TSHZ1 TTC9C USP37 UVRAG VPS29 VPS36 ZNF383

Column: media-2.xlsx-S6-Unnamed_20
Genes (55): ARFIP1 ASF1A BNIP2 CATSPERG CCL5 CRKL CTDSPL2 CTNNA1 CWF19L2 DARS1 DHTKD1 DNAJC13 EIF3M EPB41L4A EXPH5 GATC HS2ST1 IPO11 ISL2 KYNU LSM6 MAP2K1 MTPAP MYBL2 NAE1 NAGA NBPF19 NDUFB5 PARG PIGG PKIA PSMC1 PTAR1 RBM6 RFX7 SCAP SIDT1 SLC25A13 SLC25A42 SLC4A1AP SLK SMIM19 TBC1D10C TBC1D22B TMEM131 TMEM232 TMEM234 TMEM35B TSHZ1 TTC9C USP37 UVRAG VPS29 VPS36 ZNF383

Column: media-2.xlsx-S6-Unnamed_23
Genes (39): ARL8B ARMC6 ASNSD1 BNIP2 CNBP COMMD10 DIS3L DPH7 DYNC2I2 ECD EIF3J GSK3B HAUS2 HLA-A HLA-C HLA-DQB1 LGALS14 LUC7L2 LZIC MRPS10 MTMR10 MTPAP PIGG POP5 PPP1R16B PPP2R5E RFX7 RRBP1 SLC25A25 SMIM19 SUZ12 TOGARAM1 TTC3 UVRAG VIPAS39 YIF1A ZFYVE27 ZNF484 ZNHIT1

Column: media-2.xlsx-S6-Unnamed_32
Genes (33): ARL8B ARMC6 BNIP2 CNBP COMMD10 DIS3L DPH7 DYNC2I2 ECD EIF3J GSK3B HAUS2 LZIC MRPS10 MTMR10 MTPAP PIGG POP5 PPP1R16B PPP2R5E RFX7 RRBP1 SLC25A25 SMIM19 SUZ12 TOGARAM1 TTC3 UVRAG VIPAS39 YIF1A ZFYVE27 ZNF484 ZNHIT1

Column: media-2.xlsx-S6-Unnamed_41
Genes (148): ABCA7 ANKRD31 ARHGAP28 ASCC3 ATP13A3 BACH1 BBS4 BCL2L13 BRD4 CCDC146 CCL5 CCNT2 CD160 CDC20B CDH10 CHD9 CNGB3 COL24A1 COMMD10 CREB1 CRLF3 CTTNBP2NL CWF19L2 CYB5R2 CYP2D7 DCC DKKL1 DNM2 DOCK3 EPO EVI5 FAM133B FAM186A FAM227A FBXO42 FERRY3 GAB2 GDF5 GKAP1 GLIS1 GRM5 GSK3B GSTT4 HACD3 HCN1 HYCC2 IFNAR1 IFT52 IRGM ITGB8 JPT1 KCNG3 KCNT2 KLHL24 KPTN KRT33B KRT35 L3MBTL4 LARP1 LARS1 LPA LRP1B LZIC MAST4 MCM6 MCM9 METAP1 MTMR10 MTUS1 MYO9B NDST4 NEBL NEK1 NFIB NOVA1 NSD3 NUDCD3 OR5AP2 OR5D16 OTUD7B P4HA1 PACS1 PARG PDS5B PIP4K2A PLD1 PPP2R5E PRKCA PSORS1C1 R3HDM2 RAB10 RABGAP1L RAD51B RALGAPA1 RARB RASA2 RASA3 RC3H1 REC114 RETNLB RFX3 RFX7 RHBDD2 RPL13 RRBP1 RUNDC1 RUNX1T1 SAMD15 SDHAF2 SEMA3C SGPP1 SIPA1L3 SLC20A2 SLC24A2 SLC24A5 SLC25A13 SLC25A16 SPATA31H1 ST18 STEAP1B SV2A SYT1 TACR3 TAOK1 TERB1 TM9SF4 TMEM131 TMEM138 TMEM163 TOP2B TOX2 TRA2A TTC39C TYR UBAP2 UBE2L3 UBE2W UBXN7 USP25 USP35 UTRN VCF1 VPS37B WARS1 ZEB1 ZNF106 ZNF33A ZNF407

Column: media-2.xlsx-S7-Gene_ontology_exons_in_selected_windows_p_0_01
Genes (859): AADACL4 AARSD1 AASDH ABCA2 ABCA7 ABCA8 ABCA9 ABCC11 ABCC5 ABHD12 ABHD17B ABR ACAD11 ACBD3 ACER3 ACMSD ACOT13 ACOT7 ACP3 ACSM2A ACSM2B ACSM6 ACTL6A ACTR5 ADAM17 ADAM28 ADCY1 ADGRL4 ADGRV1 ADI1 ADNP ADRB3 AFG1L AGFG1 AGMO AHSA1 AK9 AKR1C3 AKR1C8 AMER3 AMOTL1 ANAPC1 ANAPC7 ANKAR ANKRD30B ANKRD31 ANKRD36C ANKRD62 ANXA2 AP1M1 AP2B1 APLF APOL2 APOL5 AQP11 ARFGEF3 ARFIP1 ARHGAP20 ARHGAP28 ARHGAP31 ARHGAP42 ARHGEF1 ARHGEF10L ARMC2 ARMC6 ASB17 ASCC3 ASH2L ATG4D ATP10B ATP13A3 ATP6V1D ATXN3 B3GAT1 B3GAT3 BAZ1A BBS4 BCL2L1 BCL2L13 BDP1 BICRAL BIRC3 BMP2K BNIP2 BOLA1 BRD4 BRIP1 BTBD7 C19orf33 C1QL4 C9orf85 CABYR CAMK2B CATSPERG CBLIF CBY1 CCDC102B CCDC146 CCDC157 CCDC59 CCDC7 CCDC73 CCL24 CCL5 CCNF CCNJL CCNT2 CDC20B CDC42SE2 CDC50A CDH18 CDK7 CDKL3 CEACAM18 CELF1 CELF5 CELSR1 CENATAC CENPE CENPH CEP76 CEP97 CFAP126 CFAP61 CFAP92 CFD CHD9 CHMP3 CIC CLC CLDN15 CLEC5A CLIC3 CLOCK CNGB3 CNIH2 CNKSR3 CNOT1 CNOT8 CNR2 COG1 COL17A1 COL19A1 COL28A1 COL4A1 COL6A6 COLEC11 COMMD3 COMMD3-BMI1 COMMD7 COPA COQ5 COX10 COX7A2 COX8A CPD CPNE3 CPNE7 CPSF7 CR1 CRADD CREB1 CREBRF CRKL CRLF3 CROCC CRTC3 CRYL1 CTNNA1 CTNNBL1 CTNS CTTNBP2NL CUL5 CYB5R2 CYB5R4 CYP20A1 CYP2D6 CYP4Z1 CYRIB DAG1 DCAF10 DCP1A DDB1 DDHD1 DDHD2 DDX1 DEDD2 DEFB131A DENND11 DENND5B DEPDC5 DESI1 DGAT2 DGKI DHRS4 DIS3L DISC1 DIXDC1 DLAT DMBT1 DNA2 DNAJC5B DNAL1 DNM2 DOCK3 DORIP1 DPM1 DPP8 DPY19L4 DSTN DTNB DUT DYNC2I2 EAF1 ECD EDF1 EEIG2 EFCAB11 EFHB EFHC1 EHF EIF2AK1 EIF2S1 EIF3E EIF3H EIF3J EIF3M EIF4EBP1 ELAVL1 ELOVL5 EMC2 EMC6 EML3 ENGASE EPO ERF ERFL ERGIC2 ERI3 ERRFI1 ESPN ETFA EXO5 EXPH5 EYS FAF2 FAM149B1 FAM167A FAM168B FAM186A FAM227A FAM76A FAM78A FAN1 FBP2 FBXL12 FBXO42 FBXO5 FERRY3 FGFR2 FGFR3 FIS1 FMC1-LUC7L2 FOXD4L1 FOXJ3 FOXR1 FOXRED1 FRMD4A FURIN FYB1 GAB2 GALNT9 GARIN1A GARIN2 GAS2 GCNT3 GIT2 GKAP1 GLIS3 GLRA1 GMPS GNA13 GOLGA6C GOLGA6D GOLM2 GOT1L1 GPATCH8 GRB10 GRIK2 GRIK3 GRM8 GSK3A GSK3B GSTP1 GSTT2 GSTT2B GSTT4 GTF2A2 GZMA HADHA HADHB HAT1 HAUS2 HAUS8 HCN1 HEATR1 HEATR9 HERC4 HES2 HIP1R HLA-A HLA-DQA1 HNRNPD HNRNPUL2 HORMAD2 HS2ST1 HSD3B1 HTR1E HYCC2 IDE IFNAR1 IFT52 IFT80 ILF3 IPMK IPO11 IRGM ISY1 ISY1-RAB43 ITGAE ITGB8 ITPR1 ITPRID1 KASH5 KAT14 KAT6A KBTBD4 KCMF1 KCNG2 KCNH8 KCNK6 KCNT2 KDM2A KGD4 KHDRBS1 KIF20B KIR2DL1 KLC2 KLHL24 KLHL7 KLRC1 KLRC2 KLRC3 KPNA4 KPNA6 KPNA7 KRI1 KRT32 KRT35 KRTAP9-6 KRTAP9-7 KYNU L3MBTL4 LAP3 LARGE1 LARS1 LAT2 LCNL1 LCT LETM1 LGALS14 LGALS8 LIFR LONP2 LPA LRFN3 LRIG3 LRRC57 LSM6 LUC7L2 MACROD1 MAGI1 MALRD1 MAMDC4 MAML1 MAN1A2 MAP2K3 MAP3K1 MARCHF1 MARCHF10 MARK1 MAST4 MCM6 MCM9 MDM2 MED16 MED28 MEGF11 MEIOC MELK METTL25 METTL6 MGAT4C MGRN1 MIER1 MINDY4 MIOS MOB1B MOCOS MORN3 MROH1 MROH2B MRPL13 MRPL16 MRPL47 MRPS10 MRRF MSH4 MSS51 MTA2 MTBP MTG1 MTMR10 MTNAP1 MTPAP MTRES1 MTRF1L MTUS1 MUC3A MYBL2 MYEF2 MYO3A MYT1 NAALAD2 NAIF1 NAPA NAPB NARS2 NBPF12 NBPF19 NBPF9 NCBP1 NDRG3 NDST4 NDUFS3 NEBL NECTIN3 NEK1 NEK11 NEMF NIF3L1 NKAPD1 NMNAT1 NOSTRIN NOVA1 NOXRED1 NPC1L1 NPIPB2 NRDC NSD3 NSL1 NSMCE2 NUDCD1 NUP107 NUP214 NUSAP1 OR11H6 OR11H7 OR1J4 OR1N1 OR2B3 OR4X1 OR4X2 OR5H1 OR5M11 OR9A4 ORAI1 ORC2 ORMDL1 OSBPL1A OSGEPL1 OSTM1 OTOGL OTUB1 OTUD7B OVCH1 P2RX5 P2RY6 P4HA1 PAFAH1B3 PAIP1 PALS1 PANK2 PARG PARK7 PATE4 PATL1 PAWR PAXX PDCD10 PDE6B PDE8A PDGFRL PDS5B PEX12 PEX19 PGA3 PIGG PIGK PIH1D2 PIK3AP1 PIK3CB PIK3R4 PIP4K2A PIP4P1 PKIA PLAC8L1 PLBD2 PLD1 PLEK2 PLEKHB2 PLEKHG4 PLPP5 PNN PNP POLH POLR1C POR POTEE PPARGC1A PPAT PPIG PPME1 PPP1R13B PPP2R2B PPP2R5C PPP2R5E PPP3CB PPP3R1 PRELID2 PRH1 PRH1-TAS2R14 PRKAR1B PRKCA PRMT2IP PRPF3 PRR20A PRR20B PRR20C PRR20D PRR20E PRRC2C PRSS1 PRSS48 PSMC1 PSMD8 PTAR1 PTGDS PTGES3L PTGES3L-AARSD1 PTK2 PTPDC1 PTPMT1 PTPRD PTPRG PTPRK PUM2 PYM1 R3HDM2 RAB10 RAB1B RAB3GAP1 RAB43 RABL6 RALGAPA1 RANBP2 RARB RASA2 RASA3 RBBP8 RBM26 RBM44 RBM47 RBM48 RBM6 RBPMS2 RC3H1 REC114 REDIC1 REPS1 RETNLB RFC2 RFPL4A RFX2 RFX3 RFX7 RGS6 RGS9 RIMS1 RIPK2 RNF10 RNF103-CHMP3 RNF115 RNF139 RNF145 RNF215 ROM1 RPA3 RPAP2 RPIA RPL13 RRBP1 RSRC1 RUBCN RUFY2 RUNX1T1 RYR1 S100A5 S100A6 S100A8 SACK1D SAMD7 SCFD1 SCN9A SDHAF2 SDHC SDK2 SDR42E1 SDS SDSL SEC23B SEC31A SELE SEMA3A SEMA3C SENP7 SEPTIN10 SF3A1 SFRP5 SGCZ SGK2 SGPP1 SHANK2 SHCBP1 SHOX2 SHPK SIGLEC12 SIGLEC6 SIL1 SIRAL1 SLA2 SLC12A1 SLC22A10 SLC22A24 SLC24A2 SLC24A5 SLC25A13 SLC25A16 SLC25A25 SLC25A46 SLC29A2 SLC2A4RG SLC35D1 SLC44A2 SLC5A8 SLC6A15 SLC8B1 SLC9A1 SLC9A5 SLC9A9 SLC9C1 SLFN14 SLK SMARCC1 SMCHD1 SMG1 SMG9 SMIM19 SMURF1 SNAP23 SNAPC1 SNF8 SNTG1 SNX27 SNX4 SNX9 SORT1 SPAG6 SPATA31H1 SPG11 SPICE1 SPIN1 SPRN SPTAN1 SPTSSA SRFBP1 SRPRA ST18 STEAP1B STEAP2 STEAP4 STON1 STT3B STX12 STX3 STXBP4 SUGP2 SULT1C3 SUMF1 SUMO2 SUSD4 SUZ12 SV2A SVIL SYBU SYPL1 SYT1 TAF15 TAF4B TAOK1 TAPT1 TARP TAS2R30 TAS2R43 TAS2R46 TATDN1 TAX1BP3 TBC1D19 TBC1D22B TBC1D32 TDP1 TDP2 TERB1 TET3 TEX36 TEX55 TGFB3 THRAP3 THY1 TIPIN TLR5 TM2D1 TM9SF3 TM9SF4 TMEM106B TMEM131 TMEM232 TMEM39B TMTC2 TOGARAM1 TOP2B TOPAZ1 TOPBP1 TOX TPCN1 TPCN2 TRA2A TRABD2A TRAPPC6B TRAPPC8 TRIM39 TRIM39-RPP21 TRIM44 TRIM51 TRIM55 TRIM62 TRIM69 TRIP11 TROAP TRPC4 TRPM4 TSBP1 TSC22D2 TSG101 TSPAN3 TSPAN8 TTC3 TTC9C TTLL5 TUSC3 TUT1 TXNDC16 UBAP2 UBE2L3 UBE2W UBE2Z UBXN7 UEVLD ULK2 UNC80 UPF2 UQCC1 USP25 USP32 USP35 USP37 USP39 USP47 USP54 UTRN UVRAG VCF1 VIPAS39 VPS13B VPS35 VPS37B VPS39 VPS45 VWA3B WARS1 WASF3 WASHC2C WDR11 WDR25 WDR35 WDR49 WDR87 WEE2 XPO5 XRN1 XXYLT1 YIF1B YPEL2 ZAN ZBTB46 ZBTB8A ZBTB8B ZEB1 ZFAND1 ZFYVE27 ZMYM1 ZMYM2 ZMYM5 ZMYM6 ZMYND19 ZNF101 ZNF14 ZNF200 ZNF208 ZNF320 ZNF33A ZNF346 ZNF398 ZNF425 ZNF484 ZNF492 ZNF512 ZNF526 ZNF541 ZNF594 ZNF684 ZNF699 ZNF74 ZNF875 ZNF98 ZNG1B ZNHIT1 ZSWIM6 ZYG11B

Column: media-2.xlsx-S8-Unnamed_3
Genes (161): AADACL4 ACTR3C ADAM17 ADAMTS3 ADAMTS6 ADGRV1 AGMO AKR1C3 AMPH ANKRD30BL ANKRD62 AP1M1 ARFGEF3 ARHGEF10L B3GAT1 BAZ1A BCL2L1 CCDC102B CDKL3 CELSR1 CEP76 CFAP61 CNKSR3 COL28A1 COMMD7 COX10 CTNNA1 CTTNBP2NL CYRIB DCLK2 DDX1 DEDD2 DGKI DNAJC5B DTNB EHF ELOVL6 ENGASE ERBB4 FAM168B FBXO42 FURIN GLIS1 GMPS GNA13 GOLGA6D GRB10 GRIK2 GRIN2B HAT1 HMCN1 HNRNPD HSD3B1 IPMK IRGM ITGAE KCNG2 KCNG3 KPNA4 KYNU LARGE1 LRIG3 LRP1B MACROD2 MAP2K3 MAP3K1 MARCHF1 MOCOS MRPS10 MRRF MYO3A NAALAD2 NARS2 NEBL NEK1 NLGN1 NRXN3 NUP107 OR5H1 OSTM1 P2RY6 PATE4 PATL1 PBX3 PDE6B PDE8A PIK3CB PLD1 PLD5 PLEKHB2 PPIG PPP3R1 PRELID2 PRKCA PRPF3 PTK2 PTPRK PTPRT RAB10 RAD51B RALGAPA1 RBM47 RCOR1 REC114 RFPL4A RFX3 RGS9 RIMS1 RIPK2 RNF145 ROR1 RPIA RUNX1T1 SEMA3A SEMA3C SENP7 SGCZ SHANK2 SHISA5 SIL1 SLA2 SLC25A16 SLC5A8 SLC9A9 SLC9C1 SMG1 SNTG1 SNTG2 STEAP1B SUMO2 SUSD4 TARP TBC1D22B TEX55 THRAP3 TM9SF4 TOP2B TPCN2 TRA2A TRAPPC8 TTC3 TYR UNC80 USP32 USP39 USP54 UVRAG VPS45 WASF3 WDR35 XRCC4 ZMYM1 ZMYM6 ZMYND19 ZNF208 ZNF346 ZNF407 ZNF484 ZNF492 ZNF74 ZSWIM6

Column: media-2.xlsx-S8-Unnamed_10
Genes (133): AADACL4 ADAM17 ADGRV1 AGMO AKR1C3 ANKRD62 AP1M1 ARFGEF3 ARHGEF10L B3GAT1 BAZ1A BCL2L1 CCDC102B CDKL3 CELSR1 CEP76 CFAP61 CNKSR3 COL28A1 COMMD7 COX10 CTNNA1 CTTNBP2NL CYRIB DDX1 DEDD2 DGKI DISC1 DNAJC5B DTNB EHF ENGASE FAM168B FBXO42 FURIN GMPS GNA13 GOLGA6D GRB10 GRIK2 HAT1 HNRNPD HSD3B1 IPMK IRGM ITGAE KCNG2 KPNA4 KYNU LARGE1 LRIG3 MAP2K3 MAP3K1 MARCHF1 MOCOS MRPS10 MRRF MYO3A NAALAD2 NARS2 NEBL NEK1 NUP107 OR5H1 OSTM1 P2RY6 PATE4 PATL1 PDE6B PIK3CB PLD1 PPIG PPP3R1 PRELID2 PRKCA PRPF3 PTK2 PTPRK RAB10 RALGAPA1 RBM47 RFPL4A RFX3 RGS9 RIMS1 RIPK2 RNF145 RPA3 RPIA RUNX1T1 SEMA3A SEMA3C SENP7 SGCZ SHANK2 SIL1 SLA2 SLC25A16 SLC5A8 SLC9A9 SLC9C1 SMG1 SNTG1 STEAP1B SUMO2 SUSD4 TARP TBC1D22B TEX55 THRAP3 THY1 TM9SF4 TOP2B TPCN2 TRA2A TRAPPC8 TTC3 UNC80 USP32 USP39 USP54 VPS45 WASF3 WDR35 ZMYM1 ZMYM6 ZMYND19 ZNF208 ZNF346 ZNF484 ZNF492 ZNF74 ZSWIM6

Column: media-2.xlsx-S8-Unnamed_11
Genes (163): AADACL4 ACTR3C ADAM17 ADAMTS3 ADAMTS6 ADGRV1 ADRB3 AGMO AKR1C3 AMPH ANKRD30BL ANKRD62 AP1M1 ARFGEF3 ARHGEF10L B3GAT1 BAZ1A BCL2L1 CCDC102B CDKL3 CELSR1 CEP76 CFAP61 CNKSR3 COL28A1 COMMD7 COX10 CTNNA1 CTTNBP2NL CYRIB DCLK2 DCP1A DDX1 DEDD2 DGKI DNAJC5B DNM2 DTNB ELOVL6 ENGASE ERBB4 FAM168B FBXO42 FURIN GLIS1 GMPS GNA13 GOLGA6D GRB10 GRIK2 GRIN2B HAT1 HLA-A HMCN1 HNRNPD HSD3B1 IPMK IRGM ITGAE KCNG2 KCNG3 KPNA4 KYNU LARGE1 LRP1B MACROD2 MAP2K3 MAP3K1 MARCHF1 MIER1 MOCOS MRPS10 MRRF MYO3A NAALAD2 NARS2 NEBL NEK1 NLGN1 NRDC NRXN3 NUP107 OSTM1 P2RY6 PATL1 PBX3 PDE6B PDE8A PIK3CB PLD1 PLD5 PLEKHB2 PPIG PPP3R1 PRKCA PRPF3 PTK2 PTPRK PTPRT RAB10 RAD51B RALGAPA1 RBM47 RBPMS2 RCOR1 REC114 RFPL4A RFX3 RGS9 RIMS1 RIPK2 RNF145 ROR1 RPIA RUNX1T1 SEMA3A SEMA3C SENP7 SGCZ SHANK2 SHISA5 SIL1 SLA2 SLC25A16 SLC5A8 SLC9A9 SLC9C1 SMG1 SNTG1 SNTG2 STEAP1B SUMO2 SUSD4 SV2A TBC1D22B TEX55 THRAP3 TM9SF4 TOP2B TPCN2 TRA2A TRAPPC8 TTC3 TYR UNC80 USP32 USP39 USP54 UVRAG VPS45 WASF3 WDR35 XRCC4 ZMYM1 ZMYM6 ZMYND19 ZNF208 ZNF346 ZNF407 ZNF484 ZNF492 ZNF74 ZSWIM6

Column: media-2.xlsx-S11-Unnamed_3
Genes (5): ANKRD31 CDH10 CTNS RBBP8 ZNF74

Column: media-2.xlsx-S12-Unnamed_3
Genes (5): ANKRD31 CDH10 MUC3A PLEKHB2 ZNF74

Column: media-2.xlsx-S13-Unnamed_3
Genes (9): ANKRD31 CDH10 CTNS EYS HS2ST1 PLEKHB2 RBBP8 THRAP3 ZNF74

Column: media-2.xlsx-S14-ENCODE4_candidate-CREs_within_1000_bp_of_candidate_SVs
Genes (9): ANKRD31 CTNS EYS HS2ST1 MUC3A PLEKHB2 RBBP8 THRAP3 ZNF74
